Paper: PMC5656880
Gene lists read by software from the paper's tables and supplementary files (Rummagene). Names were converted to human gene symbols, whatever the organism studied; row order is not kept.

Column: CPT-102-765-s001.docx-0-Primary_Target
Caption: Supporting Information  Click here for additional data file
Genes (7): BRAF KDR ERBB2 EGFR MAP2K7 BTK ALK
